Paper: PMC4432600 (part 4 of 4)
Gene lists read by software from the paper's tables and supplementary files (Rummagene). Names were converted to human gene symbols, whatever the organism studied; row order is not kept.

Column: ncomms8000-s2.xls-Table_12-Unnamed_3
Caption: Supplementary DatasetSupplementary dataset tables
Genes (99): DCAF11, NIPAL2, CDC25B, CCND3, PPP2R5D, PIP4K2B, PRRC2A, FGD3, CTDSP1, BSG, EVL, STRBP, GNG7, POLR3D, TOM1L2, HLA-DOA, PBX2, FLII, USP6NL, TPD52, KHDRBS2, ADD1, MAP4K1, DOP1B, WDFY4, ARHGEF18, BANK1, UST, NUP210, CYFIP2, CD19, PAX5, CD22, OSBPL10, CTBP1, BTBD2, ZDHHC21, CDK10, CARD11, INTS11, SH3BP1, ITPR1, PNKP, FIBP, PLCG2, PNOC, RING1, CORO1A, DTX1, FBXW5, FCRL2, CLPP, NELFB, TSPAN13, CUTA, HLA-DOB, CORO2B, ADAM19, ZBTB40, HCFC1, SETBP1, DBNL, PHC1, DGAT1, MOSPD3, AGPAT1, PLPP5, TOP6BL, BAG6, LRP10, MRI1, EXOC7, REX1BD, ADARB1, GRK6, MS4A1, DCTN1, RASSF1, TBC1D9, GPAA1, TBCB, FXN, FCRL5, AFF3, MAP3K11, PIP5K1B, FCER2, NIBAN3, TPGS2, RALGPS2, P2RX5, C2CD2L, PIP5K1C, FCRL1, FCHSD2, CDCA7L, ERCC1, SMARCA4, HDAC9

Column: ncomms8000-s2.xls-Table_12-Unnamed_4
Caption: Supplementary DatasetSupplementary dataset tables
Genes (83): PSMC5, DENND1C, DENND4B, SCIMP, TMT1A, PSMC2, ATP5MC1, SKAP1, TCF3, STIM1, POU2AF1, SLC15A2, ARPP19, BTK, LARGE2, TMEM63A, SMARCC2, TESK1, ATP13A2, GFUS, DUSP11, SP3, NAXE, TBC1D10C, TMEM161A, SPTAN1, CHID1, TMEM106A, HBP1, APRT, HVCN1, TSC2, SNW1, GPR108, TRIB2, SPIB, UQCRC1, STX7, PRKCZ, NUP54, CD79B, TEP1, EAF2, BCL11A, KMO, RERE, SIPA1L3, BLTP2, POLR2E, PAN2, CD180, MAPK3, AP1M1, ELF2, ITGB7, DHPS, USF3, TCTA, LMF1, LARP1, UCKL1, ATP10D, TMEM94, WDR43, RTF1, ACLY, DHX9, USP7, YIF1B, CD72, NFATC3, NR1D2, GAPT, NHERF1, FCGR2B, MBD6, TMEM39B, ATG14, FCRL3, AGPAT1, MTMR6, SLC25A1, EIF3J

Column: ncomms8000-s2.xls-Table_12-Unnamed_5
Caption: Supplementary DatasetSupplementary dataset tables
Genes (86): CYTIP, CCDC28A, GGNBP2, SAR1A, KLF8, FXR1, USP30, USPL1, ZNF644, DHTKD1, CIITA, HBS1L, ZNF136, USP3, POU2F2, DIS3, CENPC, SMIM14, CUL2, FBXO11, CNNM2, PPIL4, TLR10, RAE1, RRAS, BNIP2, TMEM106A, BLNK, FIP1L1, YME1L1, TKT, KPNA3, PIK3CA, CD1C, CTNNB1, VPREB3, MEF2C, ZNF24, NIFK, NFKB1, CSGALNACT2, PPM1A, ZDBF2, USP38, PRKACA, STRAP, CSDE1, OPN3, APOBEC3F, MED23, HDLBP, WAC, RANBP2, CDC123, CD302, KDM3A, DCP1A, CD300LF, UTP15, FCRLA, FCN1, CIRSR, SNRK, DLD, NAA35, HMGXB4, EPC1, C11orf24, SLC25A16, TCL1A, RAB11FIP2, ACBD3, LANCL2, MBIP, TSPO, THUMPD3, ST6GAL1, ZNF860, SEMA4B, RABGGTB, CDK12, CR2, RAB18, SETD2, KAT6B, FRS2

Column: ncomms8000-s2.xls-Table_12-Unnamed_6
Caption: Supplementary DatasetSupplementary dataset tables
Genes (103): CAND1, CSNK1G3, SLAMF7, AIF1, FMO4, RPS6KB1, CYLD, DDX20, RBM27, ZFP91, FYTTD1, NUP58, PTPRC, PSMD7, MSN, C18orf21, TMF1, LRRC37B, LRRC40, CNOT8, FCRL6, GINM1, LCOR, DHX8, TAX1BP1, PAIP1, DDHD1, FBXL3, LST1, SMC3, RNF19A, SLC25A26, PJA2, KLHDC2, GTF2B, SLC71A1, EXOSC3, NOL10, LTV1, FUCA2, VSIR, ALDH2, RANBP9, FEM1B, RCSD1, DISP1, ADD3, TSPYL2, NAA16, SLU7, IGFBP7, ATP6V1H, RAB14, ADNP2, HSPA9, MIER3, MED4, ZNF800, CSE1L, ZKSCAN8, TYW5, BRAP, SART3, MOB4, SYF2, RBBP6, SFSWAP, NDUFAF5, CD4, WTAP, ELL2, TRIM44, USP42, DDX6, TIMM23, METAP2, LIX1L, EPC2, CFP, AHCTF1, PPP6C, RLF, PGGT1B, RLIM, WDR75, AFF4, ZFR, WDR26, DCTN4, UBXN7, MIER1, MINDY1, RBM18, DDX1, TP53BP2, VIRMA, RAB30, MTX3, NEDD1, PRPF39, SAMD8, TSR1, CD33

Column: ncomms8000-s2.xls-Table_12-The_probes_identified_as_being_co-regulated_in_the_green_yellow_module_did_not_map_to_known_genes
Caption: Supplementary DatasetSupplementary dataset tables
Genes (66): VPS72, ZNF326, ITGAM, PLXDC2, TSTD2, TMEM147, TUBGCP5, PARP1, S100A4, LCP1, PLBD1, FAM149B1, SPG21, YTHDC1, S100A9, OGA, LDLRAP1, DHCR24, UHRF2, MED6, KIF13A, SAAL1, SHTN1, ELP4, ITM2B, PLD3, LST1, POLR3F, ZNF467, ROGDI, KLF4, NRDC, DENND1A, RPS6KA1, RTCA, EIF4EBP2, SDCCAG8, FASTKD2, BST1, CTSS, UTP20, TRIM23, ATP8B2, MYH9, RSRP1, IL13RA1, HSF2, THUMPD2, ADAM15, CAT, CSRP1, LY86, S100A12, SLC24A4, SULF2, NOL11, TRPM7, LYST, VCAN, PRAM1, DHX15, NKTR, SLAMF6, DENND4A, AIF1, KIAA0040

Column: ncomms8000-s2.xls-Table_12-Unnamed_8
Caption: Supplementary DatasetSupplementary dataset tables
Genes (69): SLC7A7, CPNE2, ZMYND11, CPQ, CNPY3, ARRB1, SERPINA1, TRMT1L, TCEANC2, RAB29, NFIL3, ZNF518A, INTS7, SUSD1, CEP104, KSR1, ITPK1, SCPEP1, VAMP4, ACADM, GOLPH3L, UBQLN4, ARHGAP30, WBP1L, ARSB, ATP2B4, SLC50A1, SNX27, SSBP3, WDTC1, S100A8, MAPKAPK3, TBCE, ADAP1, PITPNM1, MLLT11, AGO3, NAAA, TTC13, ARPC5, DENND2D, ITGB2, HDAC1, ZDHHC16, EXOC6, FBH1, SH3BGRL, AK2, OAZ1, AHCYL1, SORT1, REEP3, FCGRT, CSTA, HACD4, DARS2, GAA, LTA4H, GNAI2, AHNAK, EIF4G3, SELL, CAPN2, PIGK, IPO13, RNF130, NCDN, TPP1, ANAPC16

Column: ncomms8000-s2.xls-Table_12-Unnamed_9
Caption: Supplementary DatasetSupplementary dataset tables
Genes (538): MTFMT, DPP4, UTRN, MRPL48, PRPSAP1, PUS10, TFDP1, CLPB, ACAP2, MPI, SNTB1, NABP2, HSD17B4, PHKG2, ACVR1, AAAS, VPS35L, ARMH3, WDR6, POLD4, STAMBP, ABI2, HSDL2, ALAD, PDHA1, RNF214, RBCK1, MAPKAP1, PDE6D, HSD17B12, BRI3BP, TTLL5, TRPV2, RPUSD3, DAD1, BTN3A3, GIMAP2, SRBD1, USP32, RGL2, SLC25A11, USP5, TIMELESS, DPYD, POLA1, PGM2, POT1, LCORL, CMKLR1, SLC44A1, USO1, DNAJC13, TRERF1, DGLUCY, SHISA5, ZFYVE19, MYO18A, GDI2, CDK4, PAPOLA, SCLY, TAOK1, ATP6V0E1, GMPR2, OGDH, ALG8, BCS1L, FTO, ATG4C, WDR7, NT5E, ZMYND8, THEMIS, CNOT1, CD160, STAU2, IMPDH2, MARK2, KDM4C, GATD1, YWHAB, TCAIM, PIEZO1, ASXL2, ADCY7, HEATR5A, TMEM71, PPP2R5B, ADCK1, HSPA8, GSAP, VPS53, ULK2, IL32, ECHS1, DNASE1, GPR171, GIMAP6, HMOX2, VAMP8, SLC25A20, AK5, PDLIM5, BCAS3, ATPSCKMT, TPST2, RPAP3, ELP3, NOD1, PLPBP, PRMT5, RAC2, CEP41, DMAC1, ARHGEF6, RAB4B, NNT, RAB5B, MBNL1, UBN2, INTS3, TM7SF3, THOC6, RALBP1, CHM, PDGFD, DRC9, SNTB2, INPP4A, ANKIB1, METTL4, NDUFA2, FKBP15, ALDH3A2, WWC3, MYO9A, RIGI, APAF1, CPNE3, TDRKH, RGS14, NEK7, FLI1, TSPAN31, RER1, TADA3, BTN3A2, LRRCC1, UBA1, PNPO, DIAPH1, PPP3CA, MICU1, TPCN1, IL2RG, SMARCAL1, FUT8, PCMTD1, PRIM1, PDE7A, NCAPD2, ABCC5, PLAC8, NUCB2, PLEKHJ1, IQGAP1, HDDC2, BCKDHB, CASP10, TMEM14C, HPS3, SLC9A9, ERMP1, ANKS1A, ADAM10, DECR1, PRKCB, ZNRD2, DFFB, TMEM230, SEC31A, PRPS2, CREB1, COX15, SYTL1, RIDA, ROCK2, CX3CR1, CYB5A, ZFP69, COQ5, INPP4B, ZNF641, TTLL1, TAOK3, AGMAT, TRIM14, TMEM131, TMEM214, SPN, ECH1, RNF123, RBL2, ENOX2, CBL, SLC27A4, ACOT13, IDH1, KIAA0319L, NDUFAF3, EIPR1, CFAP298, LARS1, WAS, DTX3L, AARS1, FKBP4, TCHP, GSK3B, PTPN9, TRANK1, TP53, HSPB1, SPG11, LDAH, PSME1, CREBL2, TUBGCP4, ZNF512, NUDT5, SLX4IP, MYCBP2, STAT6, STK25, ATRN, SLC35A5, SIGMAR1, TMLHE, RNF213, PIP4K2A, STYX, PXMP2, SNAPC3, CAMKMT, PPP1R11, GLG1, BBS9, PPP1CA, HIBCH, MAP4, APBB1IP, IKZF2, HIBADH, DOCK11, UBE3B, BICRAL, RAP1GDS1, IFFO1, DAAM1, STYXL1, HEATR5B, GLCE, DUSP22, CA5B, TSPAN17, APOBEC3D, PLCB2, ZFP64, DNAJA3, IL17RA, GALM, BTBD8, MACF1, VKORC1L1, PDSS2, CD27, CARD8, SLC12A9, ZNF862, TMEM254, VPS13C, NIPAL3, APEH, TMEM218, MAST3, TFCP2, CDK6, ZDHHC13, RB1, TMEM260, PPP1R21, DXO, SAMHD1, STK36, NEK4, SPIDR, PARVG, DESI1, LHPP, ATRX, ZCCHC7, PHYKPL, CDK19, PIGN, CDIN1, EXOSC5, UEVLD, M6PR, RAD9A, NAA40, SND1, FBXW8, PSTPIP1, ATXN10, DPY30, EHBP1, DDX17, RHOT1, TTC39C, FAM50A, PPM1M, ODF2, PMS1, BICD1, GMDS, ATXN2, GZMA, SLC33A2, COQ8B, DPAGT1, GTF2H1, COG4, ACSS1, GYS1, STK38, ATP6V0E2, ATM, RAB10, SHMT2, SIRAL1, SETD3, CYB561A3, GIMAP4, NDUFB5, SAMD3, WDR46, RIC8B, MSL1, CPLANE1, NSMCE1, RNASEH2C, HIKESHI, HMBS, DERA, HDAC8, PSMB9, DMXL1, PECR, GMPPA, AP1G2, GSTK1, TANGO6, ARRDC1, NBEAL1, HYOU1, KRCC1, MPV17, SLC16A7, SRPK2, CYSLTR1, TIMMDC1, INVS, OSTF1, RBM6, XPO1, FRYL, SCML4, MCU, IER2, HDHD2, UGDH, UGP2, LIMA1, ECHDC1, DOCK8, ITGA4, STN1, RNF167, BIN2, RSBN1L, TBCK, UQCC2, PABIR3, BBS7, EMSY, NCOA1, ALDOC, THADA, IQGAP2, TTL, SHLD1, AP2A2, HERC4, IRF3, RASA1, CLCC1, MEA1, APOBEC3C, FYB1, MAP3K12, TAPBPL, LARP4B, SH3KBP1, NIT2, ATL3, MTMR4, ANKRD44, RASAL3, IFT80, CAP1, PHKB, DTD2, CSNK1G1, MCM8, AHCYL2, DPP3, NLK, ESYT1, DOCK2, SAMD9L, INTS6L, IPCEF1, TMOD3, GALK2, HEMK1, TBC1D5, TBC1D19, ABCD2, GABARAPL2, KIAA0586, OGG1, MAPK1, NT5DC1, H2AC16, TRIM5, ITGAL, PRKACB, SLC38A9, MAVS, MDFIC, UBL7, SOS1, ADGRG5, DNMT1, POC1B, CYBC1, LRRC28, FIG4, PSENEN, VWA8, CHCHD3, IKBKE, RPS6KC1, GCSAM, DPEP2, DPH6, FLOT2, PABPC1L, ACSL5, RAD50, SIRPG, MIS18BP1, AGAP2, DROSHA, CDK8, GLRX, GBA2, UNC13D, ARHGAP19, SLC38A10, PAIP2B, RNF170, KANSL1L, ALDH18A1, RWDD2B, SLC25A40, FARS2, CDK2AP2, ATP11C, CCDC22, IKBKB, SULT1B1, FAM111A, ATF6B, REV3L, ABCA7, ZNF831, CAMK2G, XRCC1, TMEM154, PDIA4, ARL2, SLC10A7, MTHFD1, SMC6, USP28, CNTRL, CARS2, ZNF692, MAP2K6, DCAF7, ATF7, GOLGA3, VPS45, SELPLG, ABRAXAS1, HMBOX1, SAE1, CNDP2, RIPOR2, SMYD2, EEA1, DFFA, LIN37, UNC45A, UCP2, ME2, ANXA6, NEDD8, LPCAT4, IRF2, YIF1A, CASP8AP2, ZNF609, KAT2B, LBH, NDRG3, ANKRD27

Column: ncomms8000-s2.xls-Table_14-Table_14_-_Seasonal_genes_shared_between_BABYDIET_and_subcutaneous_adipose_tissues
Caption: Supplementary DatasetSupplementary dataset tables
Genes (1206): PSMC2, ITPRID2, VCF2, NINJ1, SLC27A1, SOS2, RIOK3, KPNA5, SLC44A1, MMP25, COG5, REV3L, CUTA, LIMA1, MYO1B, EEF1A1, NEK7, ACO1, ALDH1A1, IFITM2, CTSL, HSPA4, ZNF512, RBAK, PRKACB, TMEM53, NFX1, STK25, VAPB, DDX42, MYOM1, SMOX, ZNF345, DNAJA1, SCML1, SPN, CHKA, ADAM15, CSNK1D, TNRC6A, OSGIN2, AMFR, GPBAR1, SLC7A6OS, FXR1, RAB35, CSNK2A1, BZW1, SETD1B, NOL6, DIP2B, ZFAND6, STAU1, SRP54, ATP5F1A, C14orf93, TMBIM4, MAP3K6, MDM2, DNAJB14, NAPEPLD, PIGF, MED26, HPS3, FOXRED2, SDCBP, MYH9, ATP6V0E1, RANBP2, RPAP3, MTX3, FGFR1, NKAP, VEZT, MBTD1, CYBRD1, PATZ1, METTL26, ACSL5, LHPP, FEN1, CDK5RAP1, RASSF7, NBL1, NDUFAF7, LSMEM1, PDE7B, RAB11FIP1, DCUN1D1, MAGED2, PPP2R5D, CPNE8, MME, ADRB2, KLF10, RNF19A, SLC61A1, PCNP, ARHGAP24, DNAJC14, SRGAP2, BOP1, MBNL2, ZNF827, RANBP3, MSI2, PVR, DOP1B, NDUFB6, RNF13, GMEB2, RB1, SLC2A11, ILF3, SGTA, RPUSD2, UBL7, MFAP3, NLN, CCNL1, EFEMP2, TMEM260, KPNA2, DPY30, TUBGCP4, SLC25A23, MRFAP1L1, ANAPC11, SLC39A9, MZF1, PDLIM5, TANK, DET1, FIG4, AFF1, DUSP4, FAM50A, DCTN1, RFX5, TNFRSF25, VRK3, RPS6KA1, PRMT1, RSRP1, ACP1, BLMH, SRP9, GSTM3, AHI1, BTF3, ZMYND11, ARMC8, TBP, CNBP, DCUN1D5, SCRIB, LAGE3, RBM6, NAXE, MYCBP2, MAP4K3, AKR1A1, TRIM23, PCYT2, PPP1R12B, DHPS, TMEM128, ACSS2, RANGAP1, PPFIBP1, MID1IP1, RABL2B, TRIM5, FBXO11, ITPKB, ZNF35, PLEKHM2, SLC20A2, ANKRD49, SLC66A3, RBM18, CC2D1A, TMF1, NUDT14, ATP2B4, GTSF1L, PON2, ARL14EP, SEC23A, CAMK2G, TAF2, COX15, MSRB2, MMUT, SP2, EIF4EBP2, ZNF93, INPP4A, THADA, SMARCAL1, AGO3, MAP4K1, NUP85, ZZEF1, RUSC2, UQCC1, ATF7IP2, ARFIP1, AGPAT5, UPP1, NNT, ADIPOR1, PSMA3, LRRC40, DHX9, LARS1, RTCA, SMC2, ATP2A2, SLC12A9, REXO1, ADARB1, PARL, PAFAH1B3, IDH1, ZFP90, RP9, UBE2E3, NTHL1, RIOK2, EGLN1, ZNF627, B3GNT2, SQSTM1, TEX264, KLHL5, TMEM91, FAM156A, TLE4, MGST3, CXCR4, HS1BP3, AARS1, CRY1, FBXO38, REXO4, PKP4, PNKP, TAPBPL, NCAPD2, PPM1F, PLEKHG3, RAB10, NR2C1, ARIH1, DNMT1, INPPL1, CTDSP1, SUV39H1, COLQ, EMC7, PPFIBP2, COX4I1, VPREB3, CHCHD6, RECQL5, SEC24A, ADAMTSL4, SLC7A8, EIF2B5, WNK1, MIB2, CNOT2, ZMYND8, WWOX, RRAS, GGA2, ELK1, PDCL, ARMC10, SLC7A6, TSHZ1, BCL10, PIGN, BRMS1, ATP5MC1, MYO1E, BET1L, ADSS2, KBTBD4, ST7, CDK10, TCERG1, CCT8, COG3, TRUB1, PSMG2, FLOT2, OPN3, WDR33, PDGFD, ATP8B4, SPAG9, ADD3, PALS1, ACAT2, RAE1, HSF2, ADAM10, SNX30, MT1F, SLC41A3, FIRRM, EIF3J, FKBP4, HACD3, VARS1, POLR1C, FNBP4, HMGCL, ZSCAN9, BPGM, MLKL, CDK2AP2, ZMAT3, PAF1, PDRG1, CAP1, CHMP7, CEP68, RNF123, PSMD5, ALDH3A2, SPA17, CASK, FASTKD2, VKORC1L1, ZNF3, XYLT2, PBLD, PTRH1, VAMP8, RRAGA, PMP22, HUS1B, CHPT1, EXOSC5, ZNF292, C8orf33, GFM1, GYPC, SLFN12, CHN2, GRAMD4, CRK, AP1S2, FNTA, IFT38, RAD51C, TSR2, BCAP31, DYRK2, EARS2, ANXA7, TOM1L2, IGFBP7, NRM, TOP3B, MRFAP1, TTLL12, LEMD3, VMA22, XPC, CDC42EP2, AP1S1, PLOD3, RPS6KB1, RENBP, FZR1, TUBA1A, WDR12, JUN, RTN3, VPS4A, NOSIP, TOM1, SLBP, TFDP1, NBR1, NUDT21, SLC25A11, ARL6IP1, AFG3L2, EVL, ELK3, WASHC5, ZNF274, CPSF1, APTX, SMARCA4, LY86, GEM, SETBP1, TMOD3, VPS41, CLNS1A, TMEM106C, LCOR, PRDM2, PPM1B, RER1, GALNT11, ZNF230, KCTD12, RPUSD3, CSNK1G3, GSTM4, APEX2, CLIP4, GFRA2, ZNF622, UTP11, HIP1, TIMM23, DBR1, SSBP3, LMLN, SPG21, TSR1, PIGK, GABARAPL2, HERC1, POLR2B, MUC1, FBXW4, SAAL1, TPM3, ATG4C, PIK3C2A, MMP19, ZBTB45, RBM26, MYL5, STXBP5, KCTD3, GABPB2, MGST1, USB1, CHLSN, HEY1, PLPP3, SEC31A, GABPA, RALB, TRAPPC1, PLOD1, RASGRP2, MAPKAP1, ATP6V1F, UTRN, COPB1, ABL1, HEATR5B, HSD17B11, LARP7, MMD, RFXAP, P2RY14, HINT2, PREB, PTEN, TARBP2, WBP4, SLC27A3, DMAC1, SPTAN1, DUSP22, RO60, CLYBL, NIP7, EDC4, EP300, GPATCH2L, YME1L1, ZNF526, BMP2K, RPS6KC1, CYLD, CCND3, PLPBP, UPF1, BCS1L, SLC33A2, GGNBP2, TST, PLEKHO1, CYFIP1, FBXO32, HPS6, IREB2, SMIM14, TBC1D24, ZBTB7B, B4GALT4, BCAR3, TJAP1, SLAMF6, EPB41L3, LDLRAD3, BRD10, TMC6, ELP3, DMAP1, RNF38, PUSL1, FARS2, TLK2, ZBTB41, CSNK1E, CFAP298, DEF8, ACD, SLC8B1, STAT3, HSD17B4, PBX2, ARHGEF7, TMEM141, PLCG1, GNRH1, PRDX3, DBNL, USF2, MANBAL, ADH5, DNAAF5, CHMP1B, JOSD2, APEH, ETFDH, GFPT1, PHKB, RCN3, FERRY3, MCFD2, WFS1, KCMF1, GPR162, RIT1, TXNRD2, SLC9A8, CLEC16A, CACUL1, CD44, EPC1, CDC123, MAD2L1BP, PSENEN, APOBEC3F, ADRB1, BST2, HERC4, LRFN3, NPHP3, NBEAL1, OSBPL5, WDR70, ADNP, ZCWPW1, TDP1, TMEM39A, TBC1D23, GNAQ, GFM2, PI4K2A, MBD6, OXR1, FRYL, CBL, CARS2, CNNM3, TOMM70, RHBDD2, FIGNL1, FES, SLC43A2, CNPY3, DUSP28, ANXA2, RBL2, LIN37, RBPJ, FSAF1, DCTN5, IQCK, SRPK2, C19orf12, ZNHIT3, SYF2, NICN1, CAPN7, DCXR, FAM20C, FTSJ1, GALK1, SMUG1, SKIL, SH3KBP1, ZNF337, MPDU1, ACAD10, ALKBH1, SH3BGRL, WTAP, OSBPL1A, CZIB, CTR9, RAB24, FBXO30, PFN1, AHSA1, CISD1, TBC1D5, SLC30A7, TIMP1, PHF7, NBEAL2, TFIP11, ABHD17B, INTS9, INTS11, ARL2, DDX17, NUP35, HMBS, SCARF2, DAD1, FIBP, RBM14, WDR43, TMEM14A, RABL3, JHY, ATP6V0A1, EXOC7, NAA38, ISCA2, CDKN1B, ZNF45, PSMD7, KIAA1328, STEAP4, ZC3HAV1, PTPA, UBE2L6, TRABD, PPP3CA, NKTR, BBS7, LRSAM1, POT1, PRMT5, LSM10, BCOR, HIF1A, NFYA, ABHD10, FRMD6, MICAL1, PDE7A, RREB1, TCHP, SNX8, EPHB6, ABCD2, PYM1, TSPAN17, BTBD1, POU2F1, TMEM268, NOL8, DHX36, ACTN4, ZNF22, DEXI, ASF1A, SNRK, DHCR24, MTM1, CCDC112, PAPSS1, DENND1A, TTLL5, TGFBR2, ME2, ABHD14A, VPS13C, TRMU, CTCF, TRIOBP, CHM, LYPLA1, ZSWIM1, YAF2, PECR, NDUFS7, KCTD5, PTPRC, KIFC2, DTD2, NINJ2, CRELD1, BOLA3, MRPS18A, ZEB1, SMC3, YPEL2, ZKSCAN2, WDR20, ACADM, CASP8, NT5DC1, MAP2K1, DDX60, C1RL, MORF4L2, FBLN2, RRM2B, MRPL35, ZNF24, GPBP1, KMT2E, RNF126, CAT, NF2, PM20D2, ISOC2, ZMYM2, RECK, SOS1, FBXW11, PPARG, LIN52, NAPRT, POLE4, PDCD4, M6PR, MYO18A, POMT1, IMP4, CDKN2AIP, TSPAN3, WDCP, ANKRD13C, KBTBD6, AP1G1, RUFY3, ERCC2, MAPK6, HERC2, ZBTB14, SRPK1, CHIC2, LMNA, FOXJ2, AAAS, ATAD1, SHPRH, MTO1, UBA7, ERCC1, PLEKHB2, YWHAB, USP8, BCL3, IGF2R, NRIP1, SLC25A20, TCAIM, ARID2, HNRNPL, LTAP1, NFE2L2, UEVLD, YIF1A, ENPP2, ITSN1, PCM1, GSN, SEC22C, NAT10, DYNLL1, HLTF, ARCN1, MKKS, NR1D2, SIDT2, AHR, BRPF1, ARRDC2, CCNYL1, CCDC12, MRPL3, NSMCE1, STARD8, TAX1BP3, KATNB1, SSH3, TNPO1, PMM2, ZBTB24, COPA, IRF2, TGIF1, TENT2, DAAM1, RSRC1, MAPK3, ILK, LST1, SPIN1, PARP6, GNG7, PGM3, TBC1D32, SETD3, NGDN, B4GALT7, MVB12B, HECTD1, RHOC, VAC14, SLC37A4, UBE2L3, PSME4, RIF1, COMT, CD2AP, POMGNT1, HAGH, RNF10, TTL, GOLM2, DMTF1, PIGP, ZEB2, DTX1, RAPH1, ATL3, VPS18, ASPSCR1, LYPLAL1, GRIPAP1, TBC1D4, IPPK, PPP2R2A, GPATCH3, TBL2, PDE3B, VHL, LRRC28, MDFIC, FZD2, NUMB, CASP3, CD36, ZMIZ2, ZNF100, HBP1, NKIRAS2, IPO13, TGIF2, TRPT1, DCAF1, CD302, ERF, GPHN, ABHD3, MACF1, TBCB, FAAP100, SLC35A2, CREBBP, GCC2, FASTKD3, RNF185, HVCN1, SSH1, BAG4, MEA1, RAB3GAP1, NEDD1, VIRMA, USP14, PPM1A, PNPLA7, EPAS1, KCNQ5, ASNSD1, SS18, TMEM123, APBB2, ZNF875, TP53, TFEB, PSMD6, CRKL, GATM, MAST3, BIRC2, COPS6, TSPAN33, TSG101, YY1AP1, IFT122, DHX29, TCTN1, RBM23, AP2A1, PARP10, TRIM13, NUP153, TSPAN2, CSGALNACT2, BSCL2, ENAH, WAC, SLC16A7, STAG2, CAPRIN2, STAMBP, RPS19BP1, IRF1, KLHL27, RYK, ASB7, PAQR8, GOSR1, NOLC1, GNL3, FBH1, CSDE1, CSNK1G1, C5orf24, MRPL39, YIF1B, TMEM131, TFG, DYRK1A, MTERF3, LAIR1, STK36, DAPK1, EXOC4, SERGEF, CBLL1, DPAGT1, PPP1R8, PMEPA1, TAF9, PILRA, RAB4B, PPIL1, MIER3, MANSC1, CTNND1, OCEL1, LANCL1, ARSB, PHC3, SYNE1, PSMD12, LRRK2, UNC93B1, CSE1L, COG4, GAPVD1, PRIM1, ZNF654, PLRG1, TMEM14C, UBQLN4, IMPDH1, SUCLA2, MED16, OTUD4, NR4A2, DGAT1, APPL2, THBS1, WDR13, CD79B, GTF2E1, RAB11FIP2, MGP, DIS3, ZBED4, PPP1R16B, RRM1, DPYSL2, ZNF142, ADPRS, BRWD1, CARD9, ZC3H7A, WBP1L, UBE2D2, MEST, APOL6, ASCL2, RNF167, GNA12, GPNMB, HSP90B1, CTNNB1, VCL, SNX15, RFFL, PSMD10, SQLE, ARL1, CMTM6, NSD1, ITGA5, DPY19L3, DCTN6, CDCA7L, SCAP, BET1, SLC26A6, ZNF317, TYSND1, TUT4, TSPAN13, MVB12A, FAM107B, EIF3M, FBXO7, SERINC3, ITM2B, ZDHHC6, IWS1, TOP6BL, GLG1, HSPD1, CASP10, SERPINB6, JOSD1, POP5, TM6SF1, CAPN5, SLC67A1, CSTF2, CTBP1, FMNL3, DERL2, SEC24B, GTF2IRD1, TUBG2, BSDC1, ELF2, RORA, GINM1, FEM1C, PLCG2, PAN2, ASB1, ATG2A, LZTR1, CAMK2D, PEX1, RPA1, FBXO3, MBOAT7, COQ6, NHERF1, ATG9A, CYFIP2, ADAM9, LRRFIP1, CCNC, SLC25A40, FAF1, FLCN, RDH14, ZNF419, RIDA, GRAMD2B, DUT, SLC10A7, FABP5, GALK2, SP110, C11orf24, ALG13, NHSL2, FGL2, SPNS1, YTHDF1, RBMS1, USP42, DPH3, GMPPA, CNOT9, ATM, NFU1, OSTF1, ITPR1, FBXO34, KLHL20, KLHL7, GIMAP7, SORBS1, INPP5A, DHX38, PLEKHA3, P2RY13, PSME1, CTNS, PLEKHM1, HIKESHI, RAPGEF1, TMEM205, TMEM97, PHB1, QTMAN, UBE2G1, KLHL22, CLPP, TAX1BP1, CDK8, FXN, KIF16B, CTDSPL2, METTL5, PIGB, MPC1, DPM1, RBBP6, SCP2, MAP4K4, VWA8, SLC9D1, SKAP2, CDK9, AUH, RHOT1, EIF2AK4, FNIP1, TMEM115, HSD17B12, DUSP23, KCTD20, KIF1B, WASHC3, MORC3, ZSCAN2, RCAN1, GAB3, SPIRE1, PABPC1, SIRT2, INTS14, RNF4, CYB561D2, CIAO2A, FAM222B, PHLDA1, RELA, NFATC3, UGP2, WDR18, VPS72, NAGK, DTWD1, TMEM60, TXLNA, TRAK1, RNASET2, UTP4, PPWD1, EPS15L1, PTPN1, WDFY1, YTHDC2, RNF34, FDPS, RASSF1, IL6R, ZMYM5, RAB29, LMAN2L, HPS4, PASK, RAB22A, ASXL2, PTOV1, ZCCHC9, SPTLC2, ANAPC5, PIGU, SLC71A1, BCL2A1, CASZ1, COMMD10, RASSF6

Column: ncomms8000-s2.xls-Table_14-Unnamed_1
Caption: Supplementary DatasetSupplementary dataset tables
Genes (1198): LMLN, PPM1A, ARL1, FERRY3, HAGH, MICAL1, LMAN2L, LYPLA1, MAST3, PBLD, DPY19L3, SRPK1, ZNF24, PDCD4, PBX2, RER1, LTAP1, NDUFAF7, SETD3, ARIH1, RORA, KLHL22, BBS7, GFM2, KIAA1328, DDX60, GPNMB, INPP4A, SUV39H1, FSAF1, RBM6, KCTD20, RBMS1, CSTF2, MAD2L1BP, GNRH1, CCDC112, FBXO32, FAM50A, PARP10, CDKN1B, COPA, BRPF1, ENPP2, UBE2L6, BCL10, LDLRAD3, APPL2, CDK9, PAN2, NUP85, B3GNT2, APEX2, REXO1, HSD17B12, AGPAT5, ZNF627, PM20D2, BRWD1, ATG2A, CAPRIN2, SSH3, RREB1, AP1S2, BRD10, SNX8, VPREB3, DBR1, ATP8B4, SYF2, LRRC28, RCN3, SLC25A20, ATP5MC1, TMEM60, ST7, GNL3, CBL, COG4, DPM1, CDK5RAP1, SLC27A1, PHC3, HSD17B11, SAAL1, PLRG1, IRF2, CSDE1, FRMD6, SLC41A3, MYO18A, PPP1R16B, SLC16A7, FAM222B, ADARB1, RAD51C, BCS1L, PRDM2, DHX29, CSNK2A1, KBTBD6, GNAQ, MMP25, DOP1B, FZR1, COPB1, TOP3B, CRY1, TCERG1, LRRFIP1, FBXO34, ISCA2, ZNF337, CASP10, PAF1, AGO3, BOLA3, GPBAR1, PRIM1, B4GALT4, LAGE3, PSMG2, HPS6, PLCG1, NIP7, FARS2, PABPC1, PHLDA1, CDK8, SMARCA4, FGL2, RHOC, ERCC1, EVL, FBXW11, ADH5, TMEM131, PATZ1, KMT2E, MACF1, VPS72, NUP35, DHCR24, PKP4, SMARCAL1, TAX1BP3, ZMYM5, PDRG1, EPB41L3, COMT, TSR1, FBXW4, ARID2, CXCR4, EDC4, GINM1, BCL3, PLEKHG3, RFXAP, TAF2, TXLNA, GPATCH3, CSGALNACT2, ACD, DAAM1, TGFBR2, FKBP4, NUMB, TUBGCP4, HBP1, GPHN, COPS6, SETD1B, FAM107B, MLKL, INPPL1, RABL3, DMAC1, SETBP1, ARFIP1, ABCD2, CDKN2AIP, HMGCL, DNAJC14, NFX1, COG3, SLC66A3, PRDX3, GRAMD4, UEVLD, NF2, ZNF827, LRRK2, APOL6, DTWD1, PALS1, GAB3, ADAMTSL4, DHX38, YTHDC2, ITPR1, ZNF142, ITPKB, MIB2, C14orf93, DET1, PSME1, RPS19BP1, TCTN1, PDE7B, ZSCAN2, ACAD10, CD2AP, ENAH, RP9, LHPP, GSN, DUT, MEST, RUFY3, TNPO1, TMEM53, DCTN6, CNPY3, SPG21, PCYT2, RPS6KA1, GPATCH2L, CYLD, OSBPL5, AUH, YPEL2, RAB29, HUS1B, MSRB2, DMAP1, CASK, GABPA, PDLIM5, CTDSPL2, NINJ2, EIF3J, SLC26A6, HSF2, SPIRE1, NKAP, ARMC10, BIRC2, FLOT2, PARL, RIT1, AHR, ADIPOR1, CNOT2, ZC3H7A, APOBEC3F, CDK10, OCEL1, MAPKAP1, PPP2R5D, RBM23, FBH1, LARP7, TBL2, SP110, SLC33A2, ZZEF1, DUSP22, NBEAL1, PNPLA7, MYOM1, TSPAN3, PCNP, ALDH1A1, KIF16B, PPFIBP2, TFG, PAQR8, TBC1D4, MED16, SLC39A9, VKORC1L1, AP1G1, TBP, ZNF419, SPIN1, DCTN1, FLCN, BSDC1, PARP6, COLQ, TJAP1, MYO1B, MGST3, CHMP1B, PLEKHO1, POMT1, TOP6BL, EIF3M, SRP9, ARL6IP1, PDE3B, PPP2R2A, RPAP3, CD79B, PLPBP, STK25, DENND1A, HACD3, IPPK, GPBP1, ARHGEF7, BCOR, GEM, ABL1, ANXA2, NSD1, GCC2, PSMD5, ACADM, DCAF1, C5orf24, NEDD1, QTMAN, PDCL, CTCF, REV3L, GRIPAP1, ARL2, NEK7, ABHD3, ME2, PLEKHM1, GTF2IRD1, CRKL, TMOD3, RAB24, NR1D2, VAC14, UTRN, RTN3, RANBP2, AHSA1, RO60, WASHC5, OTUD4, CHKA, WDFY1, LARS1, CENPX, CCDC12, DDX17, MEA1, CHCHD6, TMC6, DPAGT1, ADSS2, CZIB, EP300, FNIP1, SPA17, NRIP1, TFEB, RPA1, SMUG1, ACP1, POLR1C, FRYL, TENT2, MTERF3, USF2, M6PR, CHPT1, RAB11FIP2, BCAR3, DNMT1, FBLN2, TMEM14A, TAX1BP1, JOSD1, BMP2K, TRIOBP, NOL8, PSME4, PASK, AAAS, ZMYND11, CCNYL1, SNX15, ERCC2, PMP22, TEX264, ELK1, MT1F, UBQLN4, DCTN5, HERC1, MSI2, C8orf33, TNFRSF25, PSMD12, BCL2A1, SPTAN1, UPF1, POMGNT1, RRAGA, WDR70, PFN1, EEF1A1, XYLT2, VIRMA, BAG4, RAB22A, GTSF1L, P2RY13, SYNE1, KCMF1, C1RL, FOXRED2, MRFAP1L1, RRM2B, KCTD3, ZBTB14, SOS1, DUSP4, LCOR, GYPC, SDCBP, RASSF7, TYSND1, OXR1, NAA38, DNAAF5, BSCL2, TOMM70, CTNNB1, PMM2, STARD8, METTL26, ZSCAN9, STAG2, TBC1D5, FES, NHSL2, NNT, AHI1, UBL7, HS1BP3, BET1L, TIMP1, RBL2, KCTD12, CLEC16A, OPN3, LYPLAL1, PTPN1, AP2A1, ALKBH1, GRAMD2B, CSNK1E, ZNF274, SLC9D1, SH3KBP1, PTPA, CLNS1A, SH3BGRL, ASPSCR1, RIOK3, TAPBPL, RBM14, RASSF1, DGAT1, RNF34, PSENEN, UPP1, EGLN1, MTM1, GALK2, IQCK, EXOSC5, CEP68, NFATC3, ANXA7, MDM2, HMBS, NOL6, RANGAP1, NINJ1, CASP8, SSH1, VCF2, HSPA4, NGDN, MANSC1, PPP3CA, CNNM3, RRAS, AK6, CHIC2, STAMBP, EMC7, RUSC2, B4GALT7, GGA2, CRELD1, MAGED2, NKTR, RECK, FIBP, ZNF345, PPWD1, CIAO2A, WDR18, AFG3L2, POU2F1, CSE1L, DDX42, MRPL3, PLOD1, VPS4A, ZMIZ2, POT1, ADPRS, ATP5F1A, ZMYM2, ZNF622, CLPP, WTAP, MID1IP1, ISOC2, PTRH1, NOSIP, TSPAN33, GOLM2, IMP4, PNKP, RTCA, NAGK, CHLSN, ASB1, SLC2A11, SLC10A7, TNRC6A, ZEB2, SLC20A2, OSBPL1A, DHX36, FBXO38, NOLC1, ELF2, JHY, RBBP6, CLIP4, MVB12A, ZNF512, PPIL1, TUBA1A, DUSP23, ZCCHC9, TDP1, EPAS1, CAP1, SMC3, EXOC7, HLTF, TMEM97, NUDT14, WDR13, HIP1, MYCBP2, CD44, NLN, RALB, ZEB1, CTSL, INPP5A, TARBP2, HEY1, SMOX, TXNRD2, MAP4K3, TUT4, NCAPD2, CCT8, ZBTB7B, DEF8, BRMS1, RNF185, LSMEM1, CAMK2D, SPN, PLPP3, UBE2L3, SERINC3, STEAP4, FBXO11, ABHD17B, ZSWIM1, RPS6KB1, BTF3, VEZT, STAU1, RPUSD3, FIG4, ZBTB45, TRAK1, ADRB1, CDC42EP2, FBXO3, HIF1A, ADD3, EFEMP2, CTBP1, TGIF1, ITM2B, ARL14EP, MRPS18A, CBLL1, MAP2K1, ADAM9, SRPK2, KPNA5, RIF1, TUBG2, ABHD14A, CMTM6, PLEKHB2, ADRB2, PIGU, RAB11FIP1, CLYBL, SKAP2, SHPRH, FIGNL1, NBR1, ATM, ATP2A2, KLHL20, PEX1, IFITM2, ZNF22, RASGRP2, MPC1, PDGFD, WDCP, ADNP, RIDA, MAP4K1, LRRC40, HPS3, CDK2AP2, EIF4EBP2, RDH14, RAB3GAP1, SQSTM1, GNG7, YTHDF1, MRPL39, VPS41, TBCB, RHOT1, MED26, PTEN, ZDHHC6, TBC1D24, CSNK1G1, DPH3, ANKRD13C, FOXJ2, TCHP, VCL, ASB7, USP42, PLEKHA3, NFU1, GFM1, YY1AP1, ZNF292, HERC4, SEC24B, PSMA3, RSRP1, JOSD2, TMEM106C, MVB12B, KIFC2, MMUT, PTOV1, ZNF526, UBE2E3, DPY30, RBM18, EPHB6, PHB1, KATNB1, HECTD1, ILK, DAD1, SPNS1, PSMD7, GABPB2, BPGM, CPNE8, TRPT1, MBNL2, PAPSS1, FNBP4, MAPK3, SLAMF6, MORF4L2, MYL5, BCAP31, SRP54, WWOX, KLF10, CCND3, CAMK2G, RENBP, PLOD3, NTHL1, SLBP, ZNF317, ZBED4, EPC1, CFAP298, TMEM128, ETFDH, CYBRD1, RHBDD2, FIRRM, CDCA7L, HINT2, PAFAH1B3, TTLL12, MANBAL, ASCL2, TMEM123, MZF1, RBM26, PLEKHM2, ZNF3, COX4I1, ILF3, VAMP8, FASTKD3, SCARF2, SERPINB6, ARCN1, RAB10, FEN1, ZNF100, ARRDC2, RB1, ASF1A, CTNND1, TST, GLG1, FASTKD2, RNF123, BET1, SEC31A, PIGF, TRUB1, RASSF6, GFPT1, NPHP3, RBPJ, GAPVD1, LRFN3, CARD9, HSP90B1, SMC2, DIS3, LSM10, FGFR1, ACO1, KCTD5, TCAIM, VWA8, PDE7A, WNK1, TBC1D23, TPM3, MMD, TSG101, SSBP3, NAPEPLD, TTL, ALG13, ACSS2, TMEM205, TMF1, PRMT5, PILRA, PLCG2, SLC71A1, RECQL5, SLC35A2, CTR9, SPTLC2, FDPS, TMEM115, THADA, PSMC2, METTL5, RABL2B, ZNF93, STXBP5, FBXO7, GPR162, SLC25A11, TRIM13, EARS2, TLK2, ADAM10, MIER3, HERC2, PMEPA1, TRABD, PRKACB, RAB35, MAP3K6, DBNL, ZNF35, YAF2, SLC67A1, SS18, SLC61A1, ITGA5, SEC23A, TMEM260, ERF, RRM1, CPSF1, DYRK2, ITSN1, IMPDH1, ABHD10, ARMC8, USP14, CD302, LAIR1, APBB2, FBXO30, SLC9A8, SLFN12, ZBTB41, NHERF1, CRK, CNOT9, VARS1, APEH, RAPH1, DTX1, RBAK, ANAPC11, TRIM23, TLE4, MMP19, NR2C1, PECR, LIMA1, MAP4K4, ZMYND8, TMEM141, TSPAN13, ATAD1, ZFAND6, IL6R, SORBS1, TBC1D32, RNF167, CARS2, SQLE, TRIM5, VPS13C, ASXL2, SIRT2, CTDSP1, FXR1, HEATR5B, PUSL1, RELA, CACUL1, SEC24A, INTS9, FAAP100, TRMU, NRM, HNRNPL, VPS18, CHM, BLMH, FAF1, DAPK1, SNRK, C11orf24, PON2, CYFIP2, KIF1B, KBTBD4, PRMT1, NFYA, AFF1, UBE2D2, CTNS, RCAN1, CC2D1A, PPM1F, RFX5, HVCN1, POLE4, GIMAP7, MKKS, NKIRAS2, WDR20, MORC3, PPFIBP1, ATP2B4, SUCLA2, ASNSD1, SGTA, WAC, POP5, TMEM39A, TOM1, UBA7, AP1S1, SMIM14, WBP1L, RAPGEF1, KPNA2, SLC7A6, MBD6, CSNK1D, GMPPA, TOM1L2, UBE2G1, TMBIM4, MTX3, RAE1, CHMP7, ELK3, AMFR, CUTA, VAPB, PIGN, INTS11, WBP4, GSTM3, ANKRD49, TRAPPC1, SLC25A40, KLHL5, GFRA2, TGIF2, TSHZ1, ZNF875, DCUN1D5, PGM3, CD36, CCNL1, DPYSL2, CAPN5, GNA12, CREBBP, LIN52, TM6SF1, EIF2AK4, ATP6V1F, FMNL3, CISD1, SPAG9, SCP2, LEMD3, CAPN7, NICN1, WASHC3, RNASET2, MYO1E, PVR, MYH9, SLC7A8, COG5, PPM1B, SEC22C, RSRC1, MBTD1, XPC, RPUSD2, DIP2B, RIOK2, ARHGAP24, PIGB, DERL2, SIDT2, TMEM91, DHPS, ALDH3A2, PWWP3A, ZFP90, IFT38, GMEB2, PCM1, TSR2, YIF1B, RFFL, SLC7A6OS, PPP1R12B, HIKESHI, RNF38, SCRIB, PYM1, SP2, ATG9A, TSPAN2, LY86, DNAJA1, LRSAM1, WDR43, MUC1, NAT10, DCUN1D1, MRFAP1, YIF1A, CASZ1, AARS1, MCFD2, UGP2, FZD2, WDR12, SLC44A1, DUSP28, SKIL, HSD17B4, SCML1, VRK3, FXN, NSMCE1, INTS14, FNTA, SLC12A9, FABP5, POLR2B, CAT, TP53, TSPAN17, ZNF45, HSPD1, JUN, TFDP1, STAT3, ACSL5, KLHL7, MRPL35, DYNLL1, KCNQ5, ATP6V0E1, FEM1C, PIGK, ZMAT3, NT5DC1, IRF1, NFE2L2, ELP3, UNC93B1, ZNF654, DHX9, NBEAL2, NDUFS7, TANK, ZNF230, WFS1, BZW1, COX15, USB1, RNF4, SLC25A23, STK36, ANAPC5, MFAP3, UQCC1, LMNA, FTSJ1, YWHAB, DNAJB14, GALNT11, GOSR1, IREB2, BST2, SCAP, CASP3, RAB4B, IGF2R, EIF2B5, KLHL27, AKR1A1, ZCWPW1, MME, PIGP, OSTF1, GATM, ACAT2, TMEM268, RNF10, THBS1, SLC43A2, CNBP, APTX, CSNK1G3, FAM20C, ZBTB24, PPP1R8, TTLL5, ATP6V0A1, ARSB, DTD2, MTO1, ATG4C, PPARG, RNF13, RANBP3, SNX30, PTPRC, CYB561D2, SLC30A7, MGP, MGST1, ATL3, DMTF1, YME1L1, RNF126, COQ6, PIK3C2A, DEXI, NUP153, IPO13, PSMD10, ZC3HAV1, IDH1, GALK1, IFT122, ACTN4, IWS1, PI4K2A, UTP11, PREB, TMEM14C, REXO4, UTP4, P2RY14, DYRK1A, MAPK6, BTBD1, DCXR, SERGEF, USP8, EPS15L1, LANCL1, LZTR1, CDC123, LST1, GTF2E1, COMMD10, HPS4, RYK, VHL, MDFIC, TFIP11, CCNC, MBOAT7, GABARAPL2, SLC37A4, NAPRT, ATF7IP2, VMA22, SOS2, ADAM15, SLC8B1, IGFBP7, MPDU1, SLC27A3, RNF19A, C19orf12, NAXE, PSMD6, ZKSCAN2, NDUFB6, GSTM4, OSGIN2, PHF7, NR4A2, PHKB, ITPRID2, EXOC4, WDR33, RPS6KC1, NUDT21
